Paper: PMC5070860
Gene lists read by software from the paper's tables and supplementary files (Rummagene). Names were converted to human gene symbols, whatever the organism studied; row order is not kept.

Column: pgen.1006335.s009.xls-Sheet1-Gene
Caption: 2 in our cohort among the top 10% most intolerant genes genome-wide (Fig 3a, **S1 Table**)  Excess of rare deleterious variants in highly conserved genes.Genes among the top 10% RVIs genome-wide scale are highlighted harboring an excess of rare (ExAC < 0.1%) deleterious variants (>10 rdSNVs). Z-scores are calculated based on variant distribution for 106 affected individuals and transformed in p-values.(XLS)  Click here for additional data file
Genes (14): BSN, CACNA1H, CDH23, COL12A1, DST, FAT4, HMCN1, KMT2D, LRP1B, NCOR2, NOTCH1, SRRM2, TRANK1, VPS13D

Column: pgen.1006335.s013.xls-Sheet1-Gene
Caption: Primer pairs used for Sanger Sequencing Validation.Primers used for Sanger sequencing validation of rare deleterious and co-segregating SNVs in the study.(XLS)  Click here for additional data file
Genes (5): ARHGAP31, JARID2, MAML1, MYH6, NOTCH1

Column: pgen.1006335.s011.xls-Sheet1-HGNC_Symbol
Caption: signaling and the previously highlighted myogenesis gene sets (p < 0.05, FDR adjusted Wilcoxon) (**S3 Table**)  CADD ranked variant pathogenicity in candidate genes.Co-segregating, private variants sorted based on scaled CADD score pathogenicity in targeted re-sequenced candidate genes.(XLS)  Click here for additional data file
Genes (7): ARHGAP31, EPHB4, JAG1, JARID2, MAML1, MYH6, NOTCH1
